Source: Rummagene, which extracts columns of genes from supplementary tables. Genes are given as human symbols even where the study used another organism, and not in the table's order.

Genes (13): IL3 IL1A IL10 IL17A IL6R CXCL8 IL1B CXCR2 CXCR1 IL2 IL1RN IL4 IL15
Column: v1.xml-Table_1-Gene

Paper: PMC3470814
